Paper: PMC8513493
Source: Rummagene, which extracts columns of genes from supplementary tables. Genes are given as human symbols even where the study used another organism, and not in the table's order.

Column: v1.xml-Table_2-Gene
Genes (8): TMEM225B, ZKSCAN5, ATP5MF-PTCD1, ZNF789, CYP3A4, CYP3A43, CPSF4, TRIM4
